Paper: PMC7483881
Gene lists read by software from the paper's tables and supplementary files (Rummagene). Names were converted to human gene symbols, whatever the organism studied; row order is not kept.

Column: v1.xml-Table_1-Gene
Genes (6): FGFR1, HNF4A, HS2ST1, HYCC1, LDHA, XYLT2
